Source: Rummagene, which extracts columns of genes from supplementary tables. Genes are given as human symbols even where the study used another organism, and not in the table's order.

Genes (1758): NACC2, TRPM3, SLC2A12, ANO4, CACNA1C, TANC1, GSC, FUS, STC2, ZNF235, RBFOX1, CLEC18B, VWA5A, CHCHD2, ARHGAP36, TRIL, EFNA3, RPS9, DIPK2A, PCDHGB7, SMIM14, TMEM87B, EDDM13, SDC1, HES5, CCDC141, ZNF37A, PLPPR1, MVB12B, ATP1A2, RAD51D, TRIM64B, SNAPC1, SLITRK1, IRGQ, MYO6, SLC50A1, NDUFB5, LANCL2, IQANK1, REEP2, PKIB, SUSD2, TJP3, ITGA9, ADAM19, UTP14A, TTR, HBP1, TXNIP, GREM1, FBXL3, PLXNA2, GUCA1A, STX3, POLR3H, DHX34, ISL2, MBIP, CFTR, ZNF83, MYO5C, PIGL, EPB41L4B, CFAP57, GGH, SVOPL, NR4A2, LRFN4, PEPD, UBE2T, LRPAP1, CADPS2, CREBZF, CADM2, PLIN2, ATF5, G2E3, RNF208, MSX2, CFL2, SERF1B, LPAR4, TTBK1, ANKRD49, POLH, MAPK15, KLLN, ZBTB7B, FAM13C, RLIG1, TRIM25, ZNF32, NPTXR, PDZRN3, BIK, BAX, EPOR, PEX11A, ACTN3, PHLDA3, VEGFB, ANK1, SAMD13, MEGF11, HES4, SPATS2L, SUSD5, LONRF1, MAP1A, WASHC2C, BTG2, TMEM267, CCDC28A, RPL7A, GAS2L3, RPL14, DEPDC1, SS18L2, CA14, LETM1, COLEC12, SPOCK1, HVCN1, CTBS, RPL27, LRP8, TOM1L2, PPP1R3C, PIGP, TMEM41B, CETN2, EBPL, RPL23A, CDCA7L, HDHD5, BCHE, ABLIM3, WNT8B, MYOF, SLC7A3, ATOSA, GAS6, CCDC167, MAPRE3, EPHA4, DPF1, LIAS, TMEM42, BTBD9, SLC37A4, RPL35, WSB1, COL4A6, CARS1, STAT6, RPL38, CYP27C1, ETFRF1, SMS, DRAM2, FAM221A, IL10RA, EPHA2, RSPH9, TMEM9, TTC9C, F11R, PODXL, PCDHGB6, SNX25, CZIB, MEP1B, AMD1, SLC4A11, ALDH1A3, HSD17B11, COX20, MRPL10, ARLN, IRF4, TRIM55, SLC35A4, KDM3A, SLC25A36, THSD7B, TTN, RPL30, SHMT2, NUDT12, HM13, SNRPD2, NRN1, MYBBP1A, ZIM2, FLRT1, METTL8, LDLR, VWCE, VPS41, GRM8, DOCK3, KY, SLC7A6, TRIM5, TRIM26, SEZ6L2, MYORG, CASD1, ASCC3, PCNX3, SLC35F6, DCP1B, RPS3, BICDL1, SGPP2, ISLR2, PDE1A, MRM1, PABIR3, IKBKE, PLTP, NAPA, PROCR, VAX1, BBC3, RPL18A, SLC25A20, NEK2, GPR180, ETV7, RACK1, FSTL4, TMEM231, IRS1, GRWD1, CCNT2, YARS1, LNP1, CHGB, HACD1, CYP51A1, MBOAT1, ERG28, TIGAR, FAM50A, COMTD1, YEATS4, PNPLA2, PLXDC2, RPL7, GASK1B, SCOC, SULF2, MIMS2, OXR1, TMSB15A, ATP13A1, RPL5, ESRRA, TRIM22, APIP, NDRG1, SPATA18, LPAR6, ELOVL6, METTL9, PWWP3B, MTFR1, S1PR3, DBNL, UBE2W, EBP, FAM124A, SLC39A2, RBM7, ATF4, ACTN1, SLC2A4, SCFD2, NUSAP1, ASTN2, MED30, CLGN, STC1, TMEM127, UROC1, DOK3, CMBL, KANSL2, ITIH5, CPEB2, TRIQK, CNDP2, C1QTNF9, PDE4A, PLP2, APOBEC3C, TRIM36, FGF11, TAFA2, SLC25A27, CLK4, PDK1, CHRNA3, CD300A, SIL1, CNTN2, RFESD, LOC122526780, IAH1, ZYX, PLIN4, CAPNS1, OIP5, RDH10, TESMIN, COA1, TECPR2, RNF122, RPL13A, EGFL7, THAP1, STMN1, RCN3, UGCG, FXYD3, CRMP1, CHRNB2, GALNT14, IFNGR2, HEBP1, UBASH3B, EYA4, CDKN1A, RPS13, SLC38A7, ATP7B, CHAC1, NR3C2, SCN2A, CYSRT1, CELF5, SPATA2L, FBXO4, CCDC86, CALD1, RPL21, RPS25, ARL6IP6, BCO1, TNFSF9, CLN8, FST, ACTR1B, RASGEF1A, RRS1, CCNB2, HAUS4, CIITA, SORBS1, CDKN2B, CDKN2C, TAFA5, ACP6, OMG, RPS4X, MCMDC2, FCRLB, AIP, MMP2, TAP1, FFAR4, H2AJ, RRP9, EIF4B, THBS2, ERMN, PPM1D, RENBP, HEY2, CFAP36, TRIM35, DPP3, RETSAT, TNFRSF10A, SNX19, MICAL3, DNAJC27, ARSF, TNXB, CLDN12, PRKCZ, LMBR1L, TMEM63A, CRISPLD2, GULP1, GALNT17, RPS27A, ABCB1, DHX37, MRPL54, FAM162A, SELENOM, C9orf72, CSGALNACT1, SARM1, MPST, VSIG1, MAPK8IP2, PNPLA3, VWA5B2, TYRP1, ACADS, PARP10, KIF5A, CXCL14, ZNF300, SDCBP2, SH3RF3, SLC68A1, KPNA1, NXT1, RPL10, RPL32, CAMK1G, NMNAT2, SCN4B, SYNJ1, SV2C, HK2, YPEL5, PDGFRB, RIPOR2, PAX6, INPP5D, CAT, ACSS2, MAT2B, TMEM123, CORO1B, FZD4, DHRS4, ACAT2, TP53INP2, CACNG6, FAM229B, FOSL1, CAB39L, MCTP1, BMP7, PECR, MPZL3, CLDN10, C14orf39, KIT, DNAJC12, SLC26A1, NOL6, PCMTD1, GSTM3, IL1RAP, EEF1A1, RPLP0, FOXN2, THAP2, ATP8B3, TEX261, DLGAP3, ZFAND1, ARHGDIA, ARHGAP25, SHISA6, SREBF1, TTK, AEN, SMIM19, IFNGR1, SDF2L1, SLC38A12, UBB, PCSK7, RUMY2, RRM2B, TMEM74B, IFI27L1, LEPR, ADAMTS9, CUBN, MFAP4, ELFN1, POLG2, FOXC1, SLC24A3, SELENOT, ARL3, SCUBE1, POLR3A, PDGFA, PLEKHA4, TEKT1, PIDD1, ZNF503, EML6, CRELD2, PSTK, GALNT5, CD46, DNAJC4, CSF1, HMGCS1, RNF40, HNRNPM, PLK2, TPT1, RPL9, CHST2, FPGT-TNNI3K, DENND1C, WDR46, ATP4B, RPL27A, KLHDC7A, INSIG1, BABAM2, PTGS1, NPC2, SYT17, DEPDC4, MUC6, HSPA6, MND1, GRN, EDA2R, CCDC59, ZNF703, RDH11, TIMM9, CLK1, CDH23, COL9A2, SIVA1, PLCL2, GAL3ST3, CKS2, FBLN7, NTN1, SAMTOR, CKS1B, SMIM43, HMGCR, TLCD4-RWDD3, ZFYVE1, CDKN1B, QARS1, SLFN13, DRD5, SDHAF3, DHCR7, PPFIA4, TOMM40L, AK4, IP6K3, PCDHB11, GRAMD1B, HPRT1, MVK, H2AC25, SNRNP48, DEPDC1B, RBM48, HPS1, ACSS3, DNAJC3, GPLD1, RPL36, CLK3, RASSF9, ZNF804A, TCEA3, PPP2R2B, CRTAC1, ADRM1, RAP2B, LIMK2, PYGM, ING4, ARHGAP22, FGFBP3, DNAJC15, ZNF266, PCSK1N, GPR50, EPOP, UBAP2L, ATP8A2, HEXIM1, NEFH, DBI, CMC2, PRDM4, GCC2, KLHL28, PANX1, CRYBA1, CXCL6, PLAUR, ARGLU1, CAPN1, TSPAN19, PPM1H, PRDM12, ARAP1, C1QL1, HID1, LAMB1, CCDC97, NPY1R, CCNB1IP1, WASHC2A, ZFPM1, CRYAB, REV3L, CEL, LDB2, DARS1, CA5B, CEND1, ZNF79, RTP1, GOLT1B, NOL3, RPS24, TMEM161B, SLC67A1, TMEM121B, TCP11L2, PAPPA, FUOM, CELF3, SRCAP, NR5A1, CD9, RBM38, FBXW7, PRRT3, DOCK4, TSLIG2, THAP9, TGM3, PLK4, MAB21L2, RPS12, MUC19, QPCTL, PCNX2, KCNIP1, XKR7, RAB32, BTF3L4, MXD3, SLC4A3, RPS6, CD72, GALNT10, SAMD4B, PARP14, TLCD2, ABHD10, RHEBL1, HLCS, CFAP46, HLA-DPB1, RPL18, PLA2G15, STK10, PTRH1, FLVCR2, RAB11FIP4, YBX3, TVP23C, ATP23, DDIT4, TMED1, NRAP, CHST8, CACNB4, SELENOK, SLC44A3, RGPD2, UNC13A, TMT1A, NOL8, AASDH, TCOF1, CUX2, LYPD1, RNF7, SDSL, USB1, ZNF559, RUMY1, TOMM7, CTH, ABCA13, CLCN4, FBXO43, CLDN3, HS3ST4, OTOGL, SMCR8, KIF27, GABRA2, NRG1, SGCE, TP53INP1, ECI1, ONECUT3, FRMD5, MGRN1, LYNX1, ENO4, KCNK3, PRTN3, ZNF142, CHD9NB, EXOSC8, FRRS1L, PPP1R42, NALF1, VGF, ZNF778, UBQLNL, L1CAM, RHOBTB2, CYFIP2, RPS5, SOST, ARRB1, SSC5D, SNRPE, RPL22, CBLN1, SRGAP3, RPL13, TBKBP1, CMKLR2, CEBPB, XPR1, PAPLN, SYT1, ALDH5A1, ACBD7, PLP1, PLPP5, SHC1, NEK8, MYO3B, STK17B, SCRG1, NARF, SPICE1, CAMLG, TMEM255A, PRKX, MGST3, CDC42SE2, ASNS, CROT, CENPA, BHLHE40, ADAMTS2, CCDC74A, LRP10, RPS26, SPAG4, DNAI3, EXD3, SCRT2, CEP170B, NOMO3, SLC25A13, RNF227, CHRDL1, RPL15, RPL8, RGPD5, MEIG1, GAPDH, PRSS23, MICALL1, SLC5A7, SDS, MMAB, TULP1, BRINP1, VWC2, NAV1, RUMY4, AJM1, ELOVL5, LOX, RPL24, NXPH4, C3orf18, PLCD4, CHPF, RPL37, ZFYVE26, DLX2, ITGAE, ZFAND2A, DPM3, GPD1L, CEP44, FUNDC2, LINGO3, UBL5, RAB20, METTL4, SNAP25, PIP4K2C, POLR1B, NTAQ1, SLC25A40, PLXNB3, TUBA1A, LSM2, COA5, HSDL2, OCEL1, SFT2D1, ZFYVE21, HSBP1, ST3GAL6, SYBU, UBTD1, ATG4A, EXOC3, FAS, CNOT11, E2F7, ZBED8, EPHA3, TMEM14A, FLRT2, NIPSNAP3A, MAF, TNFRSF10C, RPL19, SLC2A3, PPP4R4, NEXN, ADAM23, APOC1, SEMA3A, RPS11, RPL10A, TRH, CLTB, SMIM8, GRIP2, PIGB, LZTFL1, ST6GALNAC3, ATP5MJ, DOCK5, USH1G, DRD2, DNAJB5, MNMIP1, GPX7, ZMIZ2, SPC25, PCDHA4, XPC, S1PR1, POMC, RGL1, ENTPD7, CDKN3, WFIKKN1, PTTG1, ANP32B, CRLF3, RLF, SPARCL1, ZNFX1, PDK4, PLOD2, PSEN2, IGBP1, TP53I3, ANXA2, TMSB10, ZNF395, CRYBB3, ALDOC, TMEM120B, INHBE, RIN1, SAMD15, NUPR1, LACC1, SFPQ, ZNF648, ZCCHC9, EIF4A2, ARMC1, PRELID3B, AFMID, SHROOM4, TRIP6, CCDC60, MAMDC2, ZMAT3, PLK3, GORAB, GADD45A, DLGAP5, IGSF9B, C15orf40, NFKBIE, ADAMTS20, SLC25A1, TNNT1, RNF19B, SLC26A6, ADRB2, FLCN, SIX2, CCNA2, FMNL1, JADE3, NIPSNAP2, NCLN, CCNL1, NUDCD2, CEP85L, PCYT1A, SAMD11, COQ8A, TMEM271, KCTD6, TRIM32, PEX2, EEIG2, GSTO1, IGDCC4, MAN2B2, RGS2, CENPN, POC1B, DRGX, NFIL3, KPNA5, ERO1A, TIFA, AGPAT2, LDHA, NUF2, TMEM256, ESRRB, VEPH1, PDLIM3, SLC16A3, PIMREG, RPL3, RHOU, ZNF668, ZBTB38, RGS10, SMG6, PENK, DDR1, EPS8L2, POU3F1, BNIP3L, TENT5A, ARID5B, TSPAN11, CSPG4, WNT7A, ZNF892, SLC28A2, PSRC1, LYPLA2, ADAMTS18, TOMM20, ZHX3, RAI2, DNAH17, PLAA, SPR, MFNG, OTX1, RPS14, ANKRA2, ARHGAP10, SCAMP5, PCSK9, HSD17B7, PNPO, PLXNA4, TMEM176A, HTRA1, P4HA1, KCNT2, KIDINS220, PDCD2L, MSLN, PFDN4, SEMA3E, EI24, IL17RA, CARHSP1, DRC3, HILPDA, PPRC1, CRX, GRHL3, ENO2, LRP4, ZNF487, FADS1, COL26A1, LINGO1, TTC32, APLN, ZNF746, C19orf81, BTN3A1, SESN1, COBL, SNX10, STAT3, TMEM170A, KCNB1, PAQR5, CTSV, TGDS, NDUFV2, SCRIB, RSL24D1, LIG1, PRDX4, VPS18, PM20D2, RRAGC, ZNF141, SAMD12, UHRF2, KYAT3, KDELR3, PFKP, SLC30A1, CLUH, MEIOB, ACTA2, ADAMTS12, ALDOA, EMP3, RPL34, PLXNB2, MARCHF2, SDC4, COX7A2L, MXI1, CCDC92, SMIM26, OSER1, CCDC82, RPS21, FBXO17, ZNF521, SEC11A, TNFRSF10B, CLIC6, MAPK8IP1, CENPK, DGKI, SLC18B1, MDM2, SLFN5, DRAM1, LOC102724560, FOXD4, KIF18A, SINHCAF, KLF6, MED24, SLC7A11, SEMA3F, LZTS1, LSM6, CDC42BPG, MTHFD2, CGN, MFSD12, CYGB, PKHD1, TYMS, FGFR4, IFIT1, VAC14, RPS20, ANKRD33B, MTRFR, SF3A1, THSD7A, UBTF, TAF5L, ALPL, WNT4, KIFC3, PGF, SERTM1, LEF1, COL4A5, RPL6, FDPS, TEKT2, GUCY1B1, DPCD, RPL37A, RAB33A, ERCC6, LMX1B, GPCPD1, MICAL2, KATNBL1, TLX3, VKORC1, SLC25A3, ZNF335, ESPN, SAC3D1, SCML1, HRAS, ATRAID, ADORA2B, CAVIN1, ZFHX2, SLC12A4, SDHAF4, CLDN4, CDC42EP3, LYRM1, PRELP, C17orf58, ACADL, POLR1H, KIF20A, BCAT1, SYT7, ATP10D, PAG1, FAM156A, SLC36A1, OSTC, KDR, NCAN, CACNG2, RORA, PLAG1, BEND5, MICA, SRRT, CENPV, SLC7A8, PLOD1, PSMA1, ARHGAP42, GDF15, RABL2B, SCD, OLFML2A, PAIP2B, TMEM45A, RBX1, FKBP1B, SLFNL1, ST8SIA3, LMO3, C7orf57, SOX7, CDIP1, RPLP1, BNIP3, CNIH1, MATK, ANO2, BTN3A2, VEGFA, ZNF680, TPPP3, U2AF1, ENDOD1, NEFL, RPL11, PODNL1, KIF3B, CFAP263, MCOLN1, PPP4R3A, POLR1G, WNT2B, SESN2, PPP1R3G, SERPINB1, CEACAM21, ZFP2, BRMS1L, NKD1, UBE2Q2, POLR1A, NSDHL, WDR77, CALCRL, ZNF326, MTFP1, ZFP37, TCN2, SAMD5, MANEAL, EGLN3, SPRY3, LYRM4, FRMD8, RNF175, TLCD4, SLC23A2, PIGA, PGM1, NXT2, PTCHD4, CABLES1, RASA2, WDR81, NFIA, DOCK8, ID4, PRIM1, C1orf54, ADHFE1, NHLRC3, RBFA, TNS2, HJURP, ANKZF1, SLCO4C1, CCND1, PHF24, NFRKB, AP5B1, KCNC3, SH3KBP1, MRAP2, IPO13, IL3RA, DISP2, EYS, ANOS1, PCK2, HES6, TMEM107, ENO1, ZC3HAV1L, FABP7, SLC27A3, L1TD1, ZNF341, PLD5, RAC3, CDC25C, CNBP, IDE, RBM19, EIF3L, LARS2, ADGRF3, ACTA1, CDH8, NAV3, CFAP20DC, FDXR, RPS17, CDK5R2, ANO1, ABTB2, ANAPC16, GPX8, KLHL8, EIF4EBP1, CNMD, PLBD1, NSUN7, F5, ULBP1, PACSIN3, BST2, MAMSTR, ATP5ME, SENP7, RIPK1, PIK3R1, NUTM2B, KANTR, PRELID2, VILL, WNT9A, GBA1, ARRDC2, BCAR1, SULF1, PCDH18, LAMP1, MZT1, HCRTR2, SEC31B, DNHD1, SIGIRR, PFKFB3, SMPD1, HMMR, CYBRD1, SEZ6L, SRSF8, H1-0, EDIL3, SPRED3, BBS10, ACBD4, ZDHHC14, LAMP5, SLC35A1, C1D, HMGN1, C12orf57, LRRC4, TCF7, AURKB, FBXO5, STIMATE-MUSTN1, ACYP1, CSRP2, PGK1, KCNA1, SLC29A2, PCDHA1, ABCA12, VAT1L, FOXI3, SH2D3C, CDK1, IFRD1, KCNA2, HSPA4L, HES2, TINCR, CREB3L4, RCN2, CHSY3, WDR1, TFPI, LRRC17, CPNE4, ITGB3BP, TRIM59, MLF1, TNFRSF10D, RPS8, DHCR24, CRPPA, SEC61G, UQCRHL, COBLL1, IDI1, H2AC6, NCDN, AJAP1, TUBE1, DBF4, HSPA5, GALT, NRP1, PDE1C, UNC5D, VLDLR, DNAJC7, MSMO1, SNCB, H1-4, RIMKLA, HMOX1, NEFM, ADCY2, CTSA, PLXDC1, KITLG, AOX1, SP5, RPLP2, RBM47, PLCD3, HMGCLL1, MGST1, VENTX, CCNG2, NTS, GPI, PDLIM1, TNFRSF25, WWP2, SAFB2, CFAP96, SSBP2, EIF1, GAP43, WASHC5, MTUS2, ZNF143, UPK2, CHL1, POLR3B, PROCA1, PMP22, CEP20, RNF135, OLFML3, SLC5A6, CADPS, ZNF732, DRC1, UXT, INA, MYCBPAP, CREBRF, GPN2, ASS1, HMGB2, PFKFB4, RPL23, BARX1, GALP, POU4F2, GEMIN8, NAP1L1, PNCK, PCDH11X, LURAP1L, CD7, CAPN2, ABLIM2, GCK, SQLE, TRIM3, OPCML, POFUT4, H4C11, RPS7, CACHD1, IFT20, HIF3A, ADPRM, PLEKHF1, SEMA6A, BMP6, RND2, RARG, NDUFA1, PRR22, CLDND1, RPS29, ZNF697, KDM4A, SFXN5, ARRDC3, DOLK, ACER2, KLF10, PBK, PI4KA, LGALS1, CIART, INSIG2, DSCAML1, ZNF277, NACAD, DKK1, RALGAPB, KBTBD3, EHD3, PTPMT1, DHX58, NHLH2, SERINC5, RPS23, PIF1, GJA1, CTNS, TAF1D, TMEM101, NDUFS4, GLCE, SVOP, SCN3B, SYNC, LRRC37A3, NDNF, LNPK, RPS16, ABHD4, KIAA0513, EPPK1, PIGM, RRAS, ALKAL2, HECW1, PPP2R3C, SMIM20, PTH1R, CDCA3, GPR160, NFX1, CLNS1A, CHKA, IER3, NDC80, PGPEP1, ETV4, SACK1H, GSTZ1, EIF3E, GCA, WDR54, RFTN2, RPAP2, KIF26B, LIPG, GDNF, RPL41, PGAM1, SMIM24, SIPA1L2, HERC5, RNPEP, WARS1, SUSD6, AMY2B, FDFT1, RAB34, ASGR1, ABCB7, IKZF5, BRINP2, RPL39, SLC27A4, PITPNM1, GAS2L2, STEAP3, SOX2, ANKRD10, PCDH7, PRDM1, HSPA12A, CENPQ, EPAS1, RMDN2, FOXN4, SAMD10, SMPD3, CETN3, GKAP1, FOLR1, SNX5, CEP70, DRAXIN, DOCK2, XKR4, RARRES2, SH3RF1, CIMIP6, RPSA, TMEM130, ADGRA2, CFAP157, TPI1, LCN9, TUBA1B, RPA3, SST, SPRY4, DCAF8, KANK3, TSPEAR, TSLIG3A, SLC71A1, DPH5, STARD4, C8orf88, ALKBH7, MAD1L1, AP1S3, ZNF783, LEAP2, GAL3ST4, IER5, FAM216A, FRMPD2, LHX5, EMB, CMTM8, IGFBP2, ATL2, TMEM131, MADCAM1, SNX8, STMN3, LIF, NACA, HHAT, LAMA3, FRMD4A, GSTP1, IFI6, ECT2, KLHL21, SNPH, PLA2G3, HINT1, MAD2L1, DHX9, CCNC, G6PC3, SLC43A2, GPATCH4, ATP9B, LRATD2, FAU, TATDN2, SLC6A8, CYP2R1, SHTN1, UPK1A, CSPG5, CLYBL, CCDC126, MYBPHL, ABO, AP3B2, RAX, INSYN2A, CCNK, KCNC4, TRMT11, DCLK1, TIA1, PSME3, STS, ARSD, GALNS, BCLAF1, DLL4, CRBN, BSN, EGLN1, AMBRA1, RPL4, SEC61A1, NECAB1, ZNF439, RBP1, ADAMTS7, RBIS, PARM1, ACSL3, GOLGA7B, DBX2, TM4SF18, RPL31, FTSJ3, SH3GL3, IDH1, CX3CL1, SPTLC3, SYNDIG1, SMN1, ATAT1, SDC2, RNF215, RHOD, AMOTL2, ZSWIM8, APCDD1, TM7SF3, RAB31, ZNF415, ZDHHC4, TMPPE, CABYR, GNS, STK36, ORAI2, ZNF81, MYO5A, NCBP1, LOC102723996, CACNG8, SLC38A10, RAD51AP1, SMIM11, F12, ICAM1, TP73, RPS15A, NUDT2, PFDN5, YPEL1, NEK7, CPEB3, SP6, ACOT2, MMP24, RHEB, NCK1, TMEM18, RPS27, LETMD1, SDK2, ANKRD37, CEMIP2, N4BP2L1, CD70, ABCC2, EFNA1, SBF2, TMEM47, DAGLA, CCDC180, PXDNL, DSC3, RPL29, APLP1, CDH6, GAD1, RDM1, TCERG1L, ZNF385A, ITGA3, CGRRF1, PPP1CC, GOLGA8A, FBXL18, RPL35A, STPG2, OPN1SW, IRF1
Column: mmc3.xlsx-D14_05Gy_24h-gene_id

Genes (1766): HIF3A, ZMAT3, ITGAE, TMSB15A, TNFSF9, COL9A2, FBXW7, SCML1, CAB39L, SUSD5, NUDT12, PBK, RPL10, MT-ND5, NXPH4, TMEM101, DEPDC4, SDF2L1, ATP7B, RPLP0, ZNF81, TMEM74B, CCNT2, SGCE, ADGRF3, RPS15A, KANK3, GREM1, FPGT-TNNI3K, ZMIZ2, SINHCAF, STAT6, SMPD3, HAUS4, RAI2, RCN3, USB1, FBXO4, DHX58, VWCE, RNF175, CDCA7L, HSPA6, PLXDC2, GAS2L2, CLK4, PDGFA, CLGN, HINT1, COBL, KDR, SCUBE1, CDKN1B, RPS16, CAPN1, ERMN, CACNG2, PRDM12, RPL11, WDR46, POLR1H, SRSF8, BRINP1, PM20D2, RLF, CBLN1, RBM7, NPY1R, CAVIN1, H1-4, ERG28, TMEM255A, RPS8, G6PC3, HK2, MT-ND4L, PLPPR1, ADAMTS9, DRGX, VEPH1, DDR1, SAMD13, CGRRF1, SMIM8, MAPRE3, ANK1, PLOD1, GPD1L, SAMTOR, MPZL3, OTOGL, NTN1, SERPINB1, RPL30, CCDC59, NXT1, CAPN2, SLC25A1, SLC29A2, TLCD2, CMBL, ANKRD33B, DOLK, CALD1, YPEL1, TCOF1, BTN3A1, SDCBP2, SLC25A40, IDE, CEP70, RPL38, DHX9, PRELID2, DRC3, MYO3B, HLA-DPB1, RPS27A, WDR81, RNPEP, GPR50, IL10RA, RPL23, L1TD1, KLHL21, RTP1, UNC13A, PARM1, DPCD, NEK2, NAV1, YBX3, GPCPD1, LIMK2, ING4, CHL1, KIF26B, LANCL2, ENO1, SLC4A3, TUBA1B, LETM1, CFAP20DC, TJP3, CNMD, ZNF143, SH2D3C, IRS1, ACER2, TEX261, PYGM, TRIM5, DNAH17, ZFP37, PLXNB3, DPH5, U2AF1, TMEM121B, LYRM4, MT-CYB, ATOSA, LMBR1L, BCAR1, MTRFR, EPOP, MSMO1, TCP11L2, UBASH3B, FDFT1, POLR3A, TRIM36, HEXIM1, CDKN3, FGFBP3, RAB33A, ABTB2, RHEB, WASHC2A, CACNB4, UBE2W, RUMY4, DARS1, TIA1, ABO, KLF10, CHPF, ADAMTS20, CSPG5, PLA2G3, PPM1D, S1PR3, RAB20, GSTP1, SNAPC1, SEC11A, CD46, ANKRD37, VEGFA, WFIKKN1, NHLRC3, EGLN3, KDELR3, CAT, SUSD6, DHX37, GPLD1, TLCD4-RWDD3, KIF20A, SNX5, PTRH1, NEFH, KLHDC7A, BCAT1, CUBN, CTBS, NUDCD2, EDIL3, SCAMP5, RENBP, HID1, RPL34, L1CAM, RPSA2, BCHE, FRMD5, RFTN2, DBNL, ARHGAP36, SMN1, SAC3D1, TANC1, NOMO3, WNT2B, GCK, TMEM130, CCND1, RBP1, SLFN13, KIT, GABRA2, CCDC92, SPRED3, CRTAC1, CFAP96, DRD5, AK4, AJAP1, TRIM59, STK10, C1orf54, EIF4B, SERTM1, CHSY3, CZIB, PGK1, SLC27A4, APOBEC3C, GRN, SIVA1, KCNB1, PIK3R1, SREBF1, LSM2, SNRNP48, RPL13A, KBTBD3, APCDD1, DNAJC4, NOL6, PFDN5, ATG4A, CRYBB3, FBXO5, CREBZF, RSL24D1, POLR3H, SEMA3E, PAPPA, SLC35A4, MUC6, IFI27L1, PGM1, CTSV, STX3, SCRT2, RPL35A, LINGO3, GDF15, DPF1, FOLR1, SEC61A1, CCNG2, CELF3, PDE1C, SMPD1, UNC5D, RHOU, IP6K3, UGCG, VENTX, KIFC3, ARHGAP42, LOX, GPX7, COL26A1, KLHL8, UBE2T, RPL7, HS3ST4, TMEM45A, MTFR1, BRMS1L, COX20, PCNX2, KCNA2, MAT2B, ZNF559, APIP, PITPNM1, RBM19, DHRS4, MEIG1, C7orf57, SPICE1, PROCA1, SAMD5, ATP9B, CA14, CORO1B, MLF1, MVB12B, SBF2, CACNG8, TRIM32, UTP14A, DRD2, ISL2, TRPM3, RHOBTB2, PIGA, ENO2, RPL13, HDHD5, VKORC1, ICAM1, EXOC3, ZNF277, SMCR8, TCERG1L, APLN, MAMSTR, ESPN, SARM1, SPATS2L, PNPO, CCDC28A, SPAG4, RPL36, SMS, SACK1H, PROCR, SMG6, EPOR, GALP, RPL7A, ZSWIM8, CLK3, SFT2D1, MTHFD2, MSLN, ZNF439, ZNF326, NACA, MRPL54, SST, PIGP, TMEM47, AASDH, MCOLN1, STC1, ZFYVE21, CCNK, TXNIP, STMN3, HEBP1, TINCR, COA5, UPK2, SLC36A1, RGL1, SLC28A2, SLC2A12, MT-ATP8, VPS41, RPS17, RNF215, MNMIP1, CDCA3, RGS10, CREB3L4, ABCC2, HSPA12A, SMIM11, CDKN2B, CADM2, ZNFX1, EPB41L4B, FRRS1L, SMIM26, LRRC17, METTL9, GRHL3, XPC, LEF1, GPI, CHCHD2, ZNF37A, PCDH11X, C9orf72, CKS2, STC2, ZNF521, P4HA1, CLDN10, LAMP5, RAB11FIP4, PMP22, TESMIN, ADORA2B, DDIT4, ZYX, KIAA0513, ABHD10, ZFHX2, IL1RAP, WDR54, LRATD2, SELENOK, CNOT11, GALNT14, DNAI3, RPL9, CRBN, FABP7, WNT8B, NRAP, C12orf57, NAPA, PARP14, PLIN2, PCYT1A, IFRD1, RUMY2, IRF4, ECI1, ZNF83, HMGCLL1, TRIM64B, UBAP2L, RPS7, INHBE, ZNF266, YARS1, KCNC4, CCDC167, DRAM1, HMOX1, TMSB10, IRF1, PSMA1, LSM6, ATP8B3, MYCBPAP, PFKFB4, SYNDIG1, UBB, PDE1A, UPK1A, FTSJ3, HES5, PGPEP1, PAPLN, MEIOB, GAL3ST3, VPS18, SUSD2, CABLES1, RGPD2, PDZRN3, TTN, RPS20, DEPDC1, ATP10D, WASHC5, ZFAND1, CCNL1, ZHX3, PLXNA4, CAPNS1, PRDM1, CCDC60, RND2, PPM1H, SEMA3F, ASS1, SV2C, IRGQ, QPCTL, NFRKB, SPRY3, CDK1, GNS, ST3GAL6, SAFB2, CYSRT1, MSL3B, NXT2, CFAP263, HBP1, CSPG4, ABCA12, ASNS, RASA2, TRIM25, NEFM, CENPA, METTL8, CDC42EP3, F12, PEPD, CHST2, CDH6, GRM8, RPS13, EEF1A1, PCSK1N, PRTN3, CFAP46, IER5, UBQLNL, SLFN5, AURKB, ECT2, RPL32, SLC44A3, CNIH1, CFL2, IL3RA, ACADS, SCN3B, ZDHHC4, ARAP1, SDC1, MTFP1, DNAJC3, UBTF, RPS14, RIMKLA, IKBKE, CXCL6, ANP32B, SMIM19, SLC7A11, BST2, ONECUT3, CDC25C, EI24, MT-ND4, LHX5, CIART, RPL39, DRAXIN, DOCK3, HERC5, RABL2B, ST6GALNAC3, COL4A6, F5, ATF5, CCNB1IP1, WNT7A, WARS1, MAB21L2, PCDHA1, TP73, SYT1, WDR1, ARHGAP10, RPL18A, SLC30A1, FXYD3, CYP27C1, MT-ND1, MMP2, ACTA2, GPX8, ADAMTS18, BTF3L4, OSER1, RUMY1, HES2, SIGIRR, SLC26A6, EIF3L, TM4SF18, LAMA3, FOXD4, TMEM41B, TRIQK, DCP1B, CENPV, DGKI, FUOM, NR5A1, DHCR24, KPNA5, CEP85L, CALCRL, SLC38A7, FKBP1B, PDLIM1, SHTN1, ZNF32, PPP1R3C, THSD7B, KIF5A, ATP8A2, MBOAT1, SCFD2, HPS1, PLK2, DCLK1, TMEM107, AJM1, PDLIM3, RASGEF1A, MICA, IDI1, RGPD5, CNTN2, MFAP4, CFAP36, PCDH7, CRISPLD2, BTG2, PKIB, TMEM120B, PCSK7, SVOPL, FGFR4, SH3KBP1, TNFRSF10A, ATL2, CMKLR2, SAMD10, TMEM170A, CPEB3, ALKAL2, RETSAT, IFI6, POC1B, NECAB1, MYORG, ZIM2, EFNA3, BARX1, RPL4, CREBRF, ARMC1, NARF, TOM1L2, RPL24, ATP4B, HM13, RBX1, KIDINS220, PPP4R3A, NUDT2, RRAGC, TNS2, GKAP1, FCRLB, APOC1, BMP6, RPS29, RNF40, SELENOM, C3orf18, CMC2, TMEM231, PAIP2B, UXT, CCNB2, ID4, MATK, RPS23, MAPK8IP2, GOLGA7B, LETMD1, AMD1, ZNF503, EPHA4, SLITRK1, PLCL2, RPLP1, ANKZF1, SLC39A2, IGFBP2, MGRN1, FAM162A, SNX10, CA5B, PLEKHA4, CENPN, TRMT11, C15orf40, CHGB, MAN2B2, KCNIP1, SLC43A2, LZTS1, INSIG2, SELENOT, CEP44, UBTD1, FAM216A, FUS, POLH, MAPK8IP1, PODNL1, AP5B1, CYGB, CROT, NUF2, WNT4, HSD17B11, PLIN4, MYBPHL, JADE3, NSUN7, WWP2, UROC1, ADCY2, DSCAML1, TMPPE, IPO13, NUSAP1, ZFYVE1, MT-ATP6, DPP3, REV3L, ZNF300, ZNF415, PHLDA3, LEPR, RPA3, H2AJ, FLRT1, SCD, C19orf81, IER3, SPATA18, PACSIN3, CTSA, RPSA, CDKN1A, TPPP3, CMTM8, MAPK15, GPN2, FAM124A, ZNF668, CETN3, RDH11, SLC6A8, PFDN4, VAC14, KATNBL1, GRWD1, SFPQ, CADPS2, N4BP2L1, OPCML, NCBP1, GUCA1A, PEX2, NEXN, AMBRA1, LZTFL1, ASCC3, PEX11A, RPL37, RAX, CCDC97, MAMDC2, CEMIP2, NDUFV2, GASK1B, DLGAP3, TAFA2, WASHC2C, FBXL18, PSME3, SLC24A3, VAX1, ZFPM1, GAS2L3, MAD1L1, GRIP2, GGH, PCSK9, RPS26, RPS12, MAD2L1, SNRPE, CEBPB, ETV4, RAD51D, ABCB1, EIF1, FDXR, ABHD4, STK36, SLC25A3, DEPDC1B, CETN2, CHST8, RPS4X, LRPAP1, ST8SIA3, LDHA, ADAMTS2, KIF18A, EBPL, NIPSNAP3A, LNP1, SPC25, SYNJ1, SNAP25, PWWP3B, G2E3, C1QL1, MT-CO2, RPL22, ALDOA, TOMM7, LRP10, POLR1G, SHROOM4, TTK, RPL18, CYBRD1, CGN, POLR1B, KCTD6, RBM38, NUPR1, HSPA4L, OLFML2A, KLLN, MADCAM1, VSIG1, EIF4A2, ATP5MJ, TMEM256, SLC7A6, HMMR, FOXC1, COMTD1, SPATA2L, PPP1CC, NDUFA1, SDHAF4, PCDHB11, NCAN, RPL37A, KY, AMY2B, SLC71A1, SEMA3A, CARHSP1, ALDOC, EBP, KLHL28, PCDHA4, SLC26A1, HLCS, ZFAND2A, SLC5A7, FLVCR2, SLC38A12, NSDHL, EIF3E, CD9, ZCCHC9, ARLN, LYPD1, LRFN4, SYNC, LYPLA2, EPAS1, ANKRD49, TAF1D, ELOVL6, MEGF11, SIL1, THAP9, VGF, E2F7, CHKA, VWA5B2, MGST3, KYAT3, STIMATE-MUSTN1, STARD4, SFXN5, IQANK1, TAFA5, VAT1L, TNFRSF10C, CCDC86, ANOS1, LRRC4, BBC3, PLP1, LMX1B, FLCN, RACK1, CLN8, PPP1R42, TPI1, MTUS2, TTC9C, SMIM43, H2AC25, EFNA1, LCN9, HPRT1, CENPQ, RAB32, TRIM26, CCNC, WSB1, SHC1, RPL41, IFT20, NDNF, NDUFB5, LDLR, POFUT4, ZNF487, OTX1, RPL5, PIGL, ADAM23, TRH, CRYBA1, PLXNA2, GEMIN8, SPRY4, RPS5, MRM1, CCDC74A, LONRF1, SEC31B, CDKN2C, DOCK5, RPL6, SCN2A, FBLN7, ZNF142, LPAR6, FZD4, SORBS1, ANO4, RSPH9, MT-CO3, PIMREG, PANX1, RPS6, SCRG1, DLGAP5, YPEL5, MSX2, MND1, ZNF235, PCK2, CNDP2, TSPAN19, CLDN3, DISP2, ITGA9, HMGCR, NAV3, SQLE, CDH23, ADGRA2, SDS, RNF227, LPAR4, EPPK1, RRP9, SYT17, ATP13A1, MXD3, RPL21, ARSD, RRS1, PI4KA, CIMIP6, DNAJC12, MANEAL, RAP2B, NIPSNAP2, RBFA, DNHD1, NMNAT2, TNFRSF25, ANO2, RASSF9, ANAPC16, BICDL1, MT-ND2, TRIM35, DNAJB5, PLXNB2, IAH1, TENT5A, STEAP3, CPEB2, NKD1, TNNT1, WDR77, ERO1A, PCDHGB6, CX3CL1, CD70, TM7SF3, SLC35A1, TP53INP2, AMOTL2, FOXN4, TCEA3, POU4F2, DBF4, GBA1, ANO1, MFSD12, ACSS3, POU3F1, PCNX3, FRMD4A, NEK7, ASGR1, VLDLR, SAMD15, FLRT2, GPR180, MCMDC2, ENTPD7, ITIH5, ALDH5A1, PLAG1, FAU, DOCK8, CRPPA, FAM50A, DAGLA, RBIS, ZC3HAV1L, H1-0, RPL27A, ADAMTS12, NDC80, RPL27, EMB, NDRG1, RNF19B, RCN2, LNPK, LYRM1, TBKBP1, ADAM19, BIK, DBX2, RPL15, DKK1, NR3C2, SNX19, PNPLA3, PDCD2L, F11R, C17orf58, PAG1, TSPEAR, PLEKHF1, FSTL4, SULF1, RPL31, LURAP1L, PPP4R4, XKR7, RNF208, BHLHE40, MYO6, RMDN2, DPM3, ERCC6, RPL14, NEK8, TOMM40L, TFPI, DOK3, AP1S3, CFTR, PLXDC1, HMGCS1, TIMM9, RPS9, KANSL2, HSDL2, TRIM3, CACHD1, ITGB3BP, BBS10, SLC27A3, CENPK, ZNF746, PIGB, RNF135, PRDM4, CRMP1, FBXO17, BCLAF1, TMEM271, ZNF79, SLC2A3, PENK, GSTM3, GAPDH, MYBBP1A, CDH8, PLAA, HVCN1, FBXL3, MZT1, CLIC6, ABLIM3, SIPA1L2, BRINP2, HES6, ETV7, CCDC82, OLFML3, SMIM20, ARGLU1, KLF6, SNX25, CLDND1, TAF5L, DLX2, MYOF, DHX34, ARHGAP25, IGBP1, MAP1A, COBLL1, ACSS2, GAL3ST4, COL4A5, TMEM127, EPHA3, COQ8A, RAB34, SYBU, TATDN2, PSRC1, ABCA13, NTAQ1, FOSL1, GLCE, TMEM42, MGST1, SSBP2, SPOCK1, SESN1, GAP43, TGDS, HNRNPM, SIX2, PRELID3B, CLYBL, SLC35F6, RIPOR2, CHRNB2, GADD45A, LGALS1, GALNT10, BSN, H2AC6, EDA2R, PLD5, PLK3, BNIP3L, OPN1SW, RDH10, DOCK2, HMGN1, PECR, NOL8, TUBE1, LAMB1, H4C11, SP6, FOXI3, IFNGR1, MFNG, RPL23A, S1PR1, CACNA1C, PLP2, MIMS2, EDDM13, SERF1B, SVOP, CELF5, SNX8, RRAS, ZDHHC14, ATAT1, SMIM24, ASTN2, ATF4, MEP1B, ACTN3, SH3RF3, AEN, TMEM14A, HTRA1, TMEM176A, TTC32, CCDC141, RPAP2, LIPG, CEP170B, TECPR2, NEFL, FDPS, PLOD2, PPFIA4, MED30, SDSL, NACC2, TMEM18, DNAJC7, SNPH, KPNA1, SDC4, TUBA1A, TYRP1, ZFP2, ARL6IP6, LRP8, CHRNA3, ADPRM, PCDH18, GCC2, AGPAT2, SCRIB, TTBK1, HJURP, REEP2, RNF7, IFIT1, SLC37A4, ITGA3, GALNT5, KANTR, MT-ND6, LACC1, STS, FAM13C, KDM3A, RALGAPB, CLUH, NFIA, PABIR3, ARHGDIA, ADHFE1, RORA, SRGAP3, ACYP1, PNPLA2, OCEL1, SLC25A13, PIGM, GORAB, SLC16A3, KIF27, BTN3A2, SF3A1, SEC61G, SCN4B, RPS24, CKS1B, EGFL7, METTL4, BCO1, PTGS1, CD300A, BTBD9, BAX, C8orf88, TLCD4, LAMP1, PTH1R, MICALL1, CXCL14, ZFYVE26, ZNF697, RNF122, EYA4, ZNF335, SERINC5, SESN2, RPS11, TMEM9, CDIP1, BEND5, PTCHD4, SENP7, SMIM14, ZNF341, UHRF2, EEIG2, TIGAR, DNAJC15, MICAL3, ABLIM2, MMP24, RGS2, AFMID, EXOSC8, SDK2, ZNF141, EYS, EPHA2, PGAM1, GUCY1B1, ABCB7, CACNG6, ARL3, ZNF804A, CYFIP2, FRMPD2, TVP23C, CPNE4, CRLF3, SEMA6A, PLBD1, TMEM161B, KCNT2, RPLP2, BNIP3, PPP2R2B, PIDD1, ANKRD10, SRCAP, INPP5D, ARID5B, GJA1, ELOVL5, CCDC180, SEZ6L2, PFKP, CLCN4, NUTM2B, APLP1, ZNF385A, ALKBH7, CLDN4, ACBD7, DBI, KCNK3, XPR1, MPST, WNT9A, ZNF778, CARS1, KIF3B, LRRC37A3, RBM47, SLC4A11, PIP4K2C, CDC42SE2, ARHGAP22, SLC2A4, RRM2B, SHISA6, CABYR, KCNC3, PRIM1, CLDN12, ZBED8, SNRPD2, POLG2, TNFRSF10D, HECW1, SDC2, ACOT2, FOXN2, PARP10, ADRB2, GALNS, MAF, CLNS1A, BABAM2, ADRM1, ACADL, NRG1, TEKT1, TRIL, UQCRHL, RPS27, MBIP, TRIP6, NCLN, DRAM2, KITLG, CYP2R1, STMN1, RAD51AP1, CDK5R2, RPL3, USH1G, PLCD3, HACD1, GPATCH4, SOX7, EML6, SLC5A6, RAC3, GDNF, EXD3, RPL29, OIP5, PDGFRB, ENO4, LDB2, BMP7, FAM229B, RIN1, SOST, ANKRA2, ZNF732, LYNX1, MXI1, PTPMT1, ANXA2, ATP1A2, DHCR7, SLC67A1, GALNT17, SAMD4B, KCNA1, SLC25A20, GULP1, NAP1L1, FUNDC2, ACTA1, PAQR5, TYMS, LMO3, CEND1, ESRRB, INSIG1, ATRAID, PKHD1, PCDHGB7, AIP, HRAS, FAS, PLPP5, LIG1, RPS3, RPL19, PPP1R3G, ZNF395, GOLT1B, PRELP, FMNL1, CSGALNACT1, CDC42BPG, DNAJC27, STK17B, XKR4, STPG2, CEP20, TCN2, GSTO1, DIPK2A, HSPA5, PRKX, CD72, TPT1, SRRT, DSC3, FFAR4, AP3B2, TCF7, RHOD, NALF1, MICAL2, THSD7A, CFAP57, AOX1, PSTK, SULF2, RPL10A, NDUFS4, CRYAB, PDE4A, FAM156A, ALDH1A3, C1QTNF9, CAMLG, PODXL, ZBTB7B, DLL4, PCMTD1, ZNF680, NFKBIE, NFIL3, SOX2, SS18L2, RAB31, IL17RA, KDM4A, CASD1, SH3GL3, PPRC1, MDM2, ISLR2, SH3RF1, ZNF783, FST, HEY2, SNCB, PHF24, TMEM123, PRRT3, TULP1, TMT1A, ADAMTS7, NACAD, CLEC18B, NR4A2, RIPK1, TMEM267, PFKFB3, RPS25, ARRB1, ATP5ME, EHD3, EGLN1, SLC25A36, IFNGR2, VWA5A, RPS21, TSPAN11, ORAI2, PPP2R3C, VILL, GOLGA8A, SLC68A1, CD7, LINGO1, GALT, CNBP, RPL35, SYT7, ARRDC2, SLCO4C1, ACAT2, MED24, YEATS4, NOL3, ACTR1B, CLK1, HILPDA, MT-CO1, PLA2G15, IDH1, C14orf39, TEKT2, SAMD12, FGF11, CSRP2, DOCK4, HCRTR2, RLIG1, RBFOX1, GSC, GAD1, NTS, ATP23, PLAUR, OSTC, PNCK, TNFRSF10B, ETFRF1, SLC50A1, ARSF, VEGFB, RPL8, TRIM55, EMP3, TOMM20, ACP6, STAT3, SHMT2, SLC23A2, VWC2, IGSF9B, PRR22, RHEBL1, DCAF8, GAS6, LIAS, NRP1, RARG, PRSS23, SLC25A27, PXDNL, CTNS, HSD17B7, COLEC12, TP53INP1, GCA, NCK1, ACBD4, SPTLC3, MYO5A, ENDOD1, PGF, MUC19, EPS8L2, TTR, RDM1, ULBP1, FRMD8, POMC, HSBP1, TIFA, MMAB, PAX6, IGDCC4, ZBTB38, NCDN, NHLH2, INSYN2A, PRDX4, TAP1, SLC12A4, DRC1, PLK4, CRX, NFX1, CEL, SPARCL1, COA1, RFESD, FADS1, SGPP2, CEACAM21, SAMD11, GSTZ1, TSLIG3A, CYP51A1, COX7A2L, ACSL3, MCTP1, NRN1, DENND1C, ARRDC3, CHAC1, CUX2, PLCD4, NPC2, TRIM22, PLTP, LIF, SCOC, CADPS, CCDC126, C1D, TMEM63A, SDHAF3, LRP4, RARRES2, MRAP2, MRPL10, SLC7A3, HES4, SP5, TMEM87B, SLFNL1, INA, TNXB, MARCHF2, PTTG1, PRKCZ, POLR1A, TSLIG2, CRELD2, THBS2, TGM3, THAP1, TLX3, CAMK1G, ESRRA, THAP2, OMG, CSF1, LEAP2, RBM48, TMED1, LARS2, PDK1, GPR160, TMEM131, ZNF703, ALPL, PIF1, CCNA2, SSC5D, MVK, HHAT, PSEN2, CFAP157, CLTB, OXR1, TP53I3, FAM221A, UBL5, SLC18B1, SPR, PDK4, HMGB2, CIITA, GRAMD1B, UBE2Q2, IKZF5, POLR3B, SEZ6L, CTH, ELFN1, SLC38A10, EIF4EBP1, NPTXR, SLC7A8, FBXO43, CHRDL1, MYO5C, ZNF648, ACTN1
Column: mmc3.xlsx-D14_05Gy_24h-gene_name

Paper: PMC11834077 (part 3 of 9)
